Paper: PMC5987557
Source: Rummagene, which extracts columns of genes from supplementary tables. Genes are given as human symbols even where the study used another organism, and not in the table's order.

Column: 12864_2018_4814_MOESM10_ESM.xlsx-All_DMRs-gene
Caption: the DMRs located within 2 kb upstream of TSS (Fig. 3b and Additional file **10**)  Table S6. DMRs between two samples. (XLSX 580 kb)
Genes (532): SLC38A10, CMYA5, KLHDC7A, ELFN2, ELL, RUNX2, MAN1C1, OPLAH, CDH4, UTS2R, CASZ1, NHSL2, HS6ST1, NTSR1, LRCOL1, LRFN1, SPHKAP, ZNF703, ENG, SKI, SLFN13, PTPRJ, CCDC177, AFF2, AP1B1, SLC25A25, PLXNA3, TCEA2, VOPP1, KCNN1, RFWD3, PIGZ, COL14A1, PLXNB2, GALNT17, ZNF541, ARX, PIM2, ADARB2, ERI3, CHD7, GPR50, GPC4, PDLIM4, PER1, TBX3, VGLL4, RBMXL2, GRIK4, GRB10, CSNK1D, RTKN, RABL6, PDXDC1, RFTN1, ZNF771, EEF1AKMT2, GOLGA3, CNKSR1, SGSM3, SAFB2, FBXO41, PRSS21, SLC16A2, NEU4, TESMIN, NPRL3, USP20, NALF2, FAM20C, NFIC, CACNA1C, STARD10, DUSP9, CLIP2, ALG13, PTCHD1, CYTH3, ADAP1, HERC5, SRC, SMS, SF3A3, MORC4, DHH, CRACDL, SMIM10L2A, GHITM, RAB2A, NECTIN4, NEURL1B, UVSSA, WFIKKN2, IL32, DCAF10, UBE2A, PHKA2, LINGO3, BAHCC1, IFT140, SOX3, ESRP2, COX19, USP11, CTBP2, PIEZO2, CCM2L, ZIC3, NXT2, ASTN2, GPKOW, RUNX1, CNR2, FUT4, KLHL30, ZIC4, UBE2E1, ABRAXAS2, QPCT, COL2A1, ATP2B4, ZXDA, THBD, CSMD1, MAPK8IP2, BCL11B, WNT3, KLHDC7B, KLRD1, DRD4, HMG20B, GAB1, CTC1, TBC1D9B, SACK1H, SCARF2, ACKR3, GRIN1, KIAA1210, SLC23A1, ZNF423, CIMIP7, PWP2, RXRA, SLITRK4, VHL, ARHGEF4, RPSA2, NAPG, RIN3, CD81, MVB12B, ZGPAT, GALR1, COL23A1, TAF1B, TBL1X, APCDD1L, INTS6L, TRIM67, EFHD1, RNH1, UCKL1, CHD6, FLT4, JDP2, SUN2, ZNF280C, SORCS2, PANK4, SBK1, NADK, ZNF674, ZNRF1, CHST7, ANO7, SLC45A4, SLC6A8, POLE2, DOCK11, IL13RA1, FAM234A, FAM110A, SMAP2, FKBP4, MFN1, PLAAT3, SLC6A4, LSM7, NOSIP, SEMA6B, FLNA, YDJC, SBNO2, PGGHG, HNRNPC, TPRA1, NHS, ZZEF1, PGRMC1, GZMM, GABRB3, SLC9A3, C1QTNF12, NOL4L, APLN, MAFG, CPEB3, FZD7, ANKFY1, ZNF589, MTM1, MYO15A, EXT1, NACC2, APBA2, TRIM14, DCBLD1, KNDC1, METTL13, ZFPM1, MEIS1, FGF13, PANK2, MXRA8, TSC22D3, SSTR5, ASPNAT, TWF2, NLGN2, MARCKS, NAV1, MYO7A, BCOR, EXD3, MAP7D2, KLHL15, GNG7, ACP5, WDR44, L1TD1, CDH24, MOSPD1, CELSR3, YPEL3, MAMLD1, SHROOM2, CYP2E1, TENM4, ARC, FHOD1, DMC1, APC2, FHL3, SLC6A3, RASA3, CSNK1G2, PABPC3, PIK3CD, PCNT, GDPD2, ADRA2C, PRPF3, ELAVL3, ZNF57, FOXI2, EMD, SH3KBP1, FGFR3, TAB3, EBF3, PTTG1IP, SNRNP70, PTGES3, HS6ST2, TACSTD2, MAL, GGN, DIDO1, EFNB1, RASGEF1C, MEGF6, FAM120C, MLC1, KBTBD11, ARHGAP23, PNMA3, PTMS, ADSS1, SH3BP4, CUX2, WDR45, SLIT2, WWC3, RAB36, APOB, DPYS, SLC39A14, HMGB3, FOXR1, TNPO2, FOXO3, ZNF534, LMTK3, CNKSR2, CASK, MSH2, ARRDC1, MYT1L, PARP11, RTN4R, C1GALT1C1, PDE9A, NKRF, ARHGEF10L, SCML2, SDC3, NSD1, GET1, TMSB15A, HDAC4, PALM, LANCL3, MCF2L, AR, USH1C, NRTN, GDF7, YBEY, CPNE8, GSE1, NEXMIF, RPGR, GRIA3, PTPRQ, BCLAF1, RNF41, FIGNL2, FMNL1, TTYH3, FAM161A, NR0B1, TOR4A, FOXC1, RNF168, LRRFIP1, SAMD11, NIBAN3, LASP1, TMEM121, KCNS2, PLXND1, PWWP2B, NEURL1, RNF112, GATA4, B3GNT3, CARD10, RAI1, CDK5R1, ECHDC3, CACNA1A, NOTCH1, HNRNPF, PUM2, ZMIZ1, SMU1, PIP5KL1, TFE3, MAP3K15, HAS3, CTU1, TMEM200C, MAD1L1, CPT1A, JAG2, PI16, RPL10, ZDHHC19, NFIX, RPUSD3, PKP3, NR4A3, KRABD3, CD248, MYO9B, SCART1, SGCZ, ARHGAP35, ZNF688, YIPF6, TMEM184A, STK17B, AZU1, RUNX3, IRAK2, KDM4B, PRKAR1B, PPFIA4, CCDC185, COL18A1, MKLN1, MECP2, CDH20, STAG1, DKC1, TRAPPC9, ADAMTS2, SLC2A3, PMEPA1, RYR1, ERICH1, SRPX, REPS2, RP2, FGD1, TMEM47, ASXL2, ARHGAP45, FNBP1, NFATC1, DPEP1, ASPSCR1, KLHL34, IGSF9B, ZBTB7A, FKRP, CCSAP, USP29, KCNIP3, RBBP8NL, GNA11, GK5, CUX1, PRSS57, PGK1, CFAP99, RBPJ, GNAS, DLGAP2, SPIRE2, CILP2, HIPK2, EHMT1, TFEB, MED12, IQSEC2, NBDY, VAV2, TTC22, ETV7, SPRY3, IKZF1, MAGIX, ABCA1, MTSS2, ACOT9, DTX1, SOWAHD, FRMPD4, CRTC1, CBLN4, PLXNB3, NKAIN4, ADRA2A, PCDHB3, TJP2, MMP21, PRDM16, DACH2, RPS6KA3, SOX9, ARHGEF6, MBTPS2, AHRR, CA5A, PIWIL1, EIF3M, PUS1, C2CD2L, CHST15, TMEM151B, ELF4, ZBTB33, CMTM7, RB1, ZNF710, GALNT18, ZC3H12D, PITX1, HES4, SLC6A5, TSC22D1, PJA1, DUSP2, CDT1, PCDH19, EFNA4, KCNA5, PXDC1, PTPRN2, ADGRG2, RIN2, HOOK2, DAZAP1, CNN2, SLX4, SEZ6, MID2, PEPD, DUSP22, PPP5C, GPRASP3, TNS3, SH2B2, APCDD1, GRM3, ENOSF1, CBX4, SMAD9, MYORG, BRI3BP, CD99L2, ZBTB4, DLGAP3, PDK3, ZNF341, SOWAHA, KLC1, PDCD1, ACSL4, SLC6A19

Column: 12864_2018_4814_MOESM10_ESM.xlsx-All_Genes-SAMD11
Caption: the DMRs located within 2 kb upstream of TSS (Fig. 3b and Additional file **10**)  Table S6. DMRs between two samples. (XLSX 580 kb)
Genes (996): ZDHHC19, MID1IP1, PLXNB2, DOC2A, EIF4E3, ENOSF1, ELMO3, AIRE, FUZ, BHMT2, HSPB6, IGSF9B, CPT1B, COL23A1, HTRA4, REC8, ZNF57, PCDHA8, CASZ1, ADRA2A, ETV7, PCDHA5, RUNX3, CSNK1G2, FAM199X, PRDM16, CD99L2, TPGS1, PRICKLE3, DOT1L, RYR1, SLC6A8, TSPAN4, SLC25A25, HOXA5, ZNRF1, GNG4, DOK1, IQSEC2, GRM3, ZNF703, RGPD2, WDR90, GFPT2, GDF1, ALPP, ANKRD13B, STAG1, TGFBR3L, SH2B2, KRT28, FHOD1, CFAP99, RPS6KA3, SBK1, NLRP1, NBEAL2, GPR27, CHAD, CTHRC1, BEX2, ADGRA2, HIPK2, DACH2, CDK5R1, FAM161A, KCNQ1, IL32, RTEL1, RUFY1, DAZAP1, APCDD1L, FHL1, MTA2, KLF2, NFIC, RPH3AL, MFRP, DGKQ, LSP1, CPNE8, WNK4, AIFM1, SORCS2, HNRNPF, ATP6AP1, PJA1, MAN1C1, C1orf87, CPNE9, KIF19, SEPTIN6, GOLGA3, DMD, TFEB, TSPOAP1, MSH2, RPUSD3, SH3BP2, ISYNA1, HPCAL4, SH2D4B, CFAP53, FUNDC2, LTB4R, NACC2, PTMS, SOX3, TRAPPC9, CFAP45, LMTK3, NPRL3, PCDHA3, PTPRJ, GRN, MUTYH, SERF2, GPKOW, ZNF449, PTK6, ARHGAP23, UBE2E1, SELENOO, PRSS21, SLC6A4, REPS2, FAM110A, TMEM185A, PDLIM4, DNASE1L1, TSPAN10, FOXC1, ARMCX5-GPRASP2, KBTBD13, TBL1X, SMIM10L2A, NEURL1, CHKB, SH2D4A, NOC2L, CELSR3, TTLL10, MVB12B, MTMR14, KLC1, WDR44, KIAA1210, EID3, THOC2, NPAS3, ABTB1, HADHB, RNF41, PRPF3, ITGB2, CYP26C1, MTSS2, NHS, ANAPC2, SLFN13, BTBD2, SAFB2, NADK, MAFG, DEF8, DMGDH, NOTUM, LONRF3, ASXL2, STK17B, B3GALNT1, NBDY, MID2, ELANE, ADSS1, SIGIRR, ZNF771, L1CAM, FTSJ1, SPIB, TBL3, IKBKG, EXT1, RB1, TBCD, ZXDA, ANKLE1, TMEM151B, PEAK3, GALNT17, JDP2, CETN2, HS3ST3B1, TFR2, PLEKHA2, GK, TOR4A, ACSL4, PDXDC1, HOOK2, SPACDR, TTYH3, APLN, CMYA5, CHD7, EXD3, GATA4, ERI3, PANK4, IRAK2, PROSER3, KLF11, COL18A1, F12, RTL5, BCOR, GPR143, RWDD2B, RFTN1, OBSCN, UVSSA, GPRASP2, OSCP1, NKAIN4, CDT1, LPCAT1, SDC3, DPF1, XK, PLA2G1B, CPXM1, ATP4A, TDRD10, SF1, CITED1, PTPRQ, NKRF, IL13RA1, RNF112, CLDN7, CBARP, GPC4, RNF113A, PLEKHH3, GP1BB, KCNS2, RUNX1, CTBP2, CAPN15, NEXMIF, PYDC1, B3GALT6, C1GALT1C1, CD81, ADISSP, PFN3, HDAC4, NDUFA1, SSTR5, SLIT2, CLDN6, FNBP1, SLC10A3, PITPNM2, JADE3, PKP3, FMR1, VPREB3, MARCKS, VCF2, PIP5KL1, SIGLEC15, FGD1, ATP2B4, L1TD1, MUC4, RBM10, GDF7, ASTN2, TMSB15A, NAA10, ZFR2, PTPRN2, SYNGR2, HSPD1, SYTL1, AMMECR1, FKRP, TSC22D3, FZD10, PCDHA4, CIMIP7, KLHL17, KLB, MIB2, NME4, EEF2, GPR78, ALOX12, GHITM, HOXA4, ABRAXAS2, ZIC3, PAX8, CRELD1, SLC23A1, TBC1D9B, DCAF10, PDE9A, PEG3, RASA3, ANO7, KLRD1, TJP2, GPR50, PEPD, BRF2, RBPJ, HTATSF1, CACNG6, EOLA2, HCN2, SLC2A14, ACSF2, CNN2, EGFL7, FGF11, PIM2, HM13, PIEZO2, YIPF6, HPRT1, AZU1, WWC3, AR, MMP28, TSC22D1, ZIC4, FRMPD4, RAB34, NCKAP5, LRRK1, FBXO41, CUX1, NFIX, ERN2, RPSA2, PRSS27, STK26, SPRY3, PGK1, SLC25A5, SH2B1, BTBD17, KIRREL2, COLEC11, ALPG, GATA2, DECR2, TSC22D4, ARHGEF4, ZNF503, SLC6A5, PHKA2, DIDO1, TNFRSF11A, TPRA1, MYO15A, PHOX2A, CDH3, VGLL4, NOXO1, RNH1, ELFN2, SSBP4, ACAP3, SLC43A2, CRIP2, UBL4A, PUSL1, UBE2M, CATSPERQ, CMTM7, MOSPD1, ZZEF1, EVA1B, ANKFY1, ZBTB7A, PIGZ, SPHKAP, PTCHD1, EEF1AKMT2, EEF1D, PPP1R3F, LOC728392, ZDHHC9, DLGAP3, PRXL2A, ZNF541, NHSL2, PTPRS, DOCK11, NR0B1, SPATA24, IKZF1, LASP1, GRIK4, PRR23C, SCYL1, PDCD1, SLC39A14, SNAPC2, FBXL6, EFEMP2, SUN2, SLC25A53, VAV2, NAPG, ZBTB4, TCEA2, ZNF385A, FLNA, HAGH, OTUB1, APCDD1, SLC2A4RG, SF3A3, RPL18A, HSPA12B, NOL4L, SH3BP4, PRCD, PLXNB3, EFNA4, MAD1L1, ANGPTL6, CCDC22, MMP21, EMD, AGRN, CSNK1D, MTCL3, IL4I1, MLC1, WFIKKN2, CIDEB, ANO9, CERS1, ADAMTS2, KLHL30, TMEM184A, RFWD3, NSDHL, SHE, CBX4, TMEM200C, RTL8C, GNA11, PARP11, IRS4, PUS1, GPR75, ZNF710, LRRC23, PNMA3, TMEM187, FAM234A, AFF2, APBA2, MAP3K6, DCBLD1, SEMA6B, EBF3, TRIM72, ZNF70, MEGF6, EXOC6, SMAP2, PITX1, NDUFA3, PCSK1N, CYP2E1, SPIRE2, TENM4, PI16, COL14A1, TNPO2, ZMIZ1, CDH4, CPT1A, CARD10, DACT3, NBPF10, MAPK15, TMEM102, PRSS56, SLC6A19, KCNA5, LAG3, KCNIP3, SLC2A11, RGPD1, METTL13, PWP2, TESMIN, ZIM2, FOXO3, SMIM24, FOXI2, TWF2, FAM120C, EBF4, ALDH1A2, SEPTIN5, NDUFB11, TMEM47, HSPE1-MOB4, GRB10, EFHD1, PHYHD1, EBF1, RTN4R, NBPF20, TXNRD1, PLXND1, SCML2, TAF1, RAB36, SOX9, MAL, NRTN, WNT3, NAP1L3, IGBP1, ANKMY1, RAI1, CNKSR2, ABHD12B, THBD, RPGR, APC2, PDE6G, ACKR3, MXRA8, MYO7A, KCNK15, KCTD11, FN3K, CACNA1A, ENG, STARD10, GALR1, KLHL15, EOLA1, HS6ST2, CLIP2, GNG7, REM1, PALM, SGSM3, MKLN1, SLX4, NIBAN3, NUDT10, SCRIB, PRSS41, GET1, MBD1, KLHDC7B, MYO9B, HADHA, MXD3, ESRRG, NEU4, ADORA2A, HPDL, LY6K, C1QTNF5, WNT5A, HERC5, PLEKHJ1, CHST15, B3GAT1, JAG2, SKI, SYT11, ASIP, COL2A1, NLGN2, SNRNP27, MUC6, LANCL3, PCDHA6, CILP2, MOV10L1, BCL11B, CDH24, CIZ1, FSTL3, PNCK, NTSR1, FGFR3, HSPE1, TRIM67, SUV39H1, LIME1, LEFTY1, ARL6IP4, SEZ6, EML3, UPB1, TNS3, LRCOL1, HOXB4, PRKAR1B, APOO, ZNF331, CHST7, CYTH3, CASK, OSCAR, YDJC, CEP290, CRTC1, PPFIA4, MAGI1, MACROD1, OAZ1, LSM7, PTGES3, OPLAH, GAB1, MNMIP1, MBNL3, SLC38A10, ACOT9, LINGO3, ZC3H12D, CDKN1C, PRELID1, GPRASP3, MFN1, ARHGAP45, MEIS1, POLE2, RUNX2, MTMR4, MTM1, CXorf58, PTTG1IP, FAM133A, ZGPAT, SRPX, CCDC185, ACAP1, IFT140, PCDH19, NRBP1, PLAAT3, ZNF341, NOSIP, DTX1, TRPV4, IFNL4, NEURL1B, SOX30, ERICH1, DRD4, ELL, PPP5C, CORO2A, PCDHA2, TBC1D17, MPO, SMS, GZMM, INSL3, BRI3BP, RBBP8NL, CNR2, UTS2R, CSMD1, IRAK1, FAM228A, NALF2, SYT12, VOPP1, ACP5, ZNF280C, GLI2, SLC9A3, GPC3, PHF8, DKC1, ARHGEF6, SMU1, MEST, ESRP2, MMGT1, SYP, USP29, COX19, ROBO3, MAST3, DLG3, SLC25A14, UCKL1, HAS3, SOWAHD, SPG7, SMIM10L2B, ABHD17A, ZFPM1, HSF5, VPS25, UBE2A, LTB4R2, ZNF75D, ELAVL3, CRACDL, CTC1, DLEU7, HMG20B, CARD9, PF4, TAT, ADRA2C, SPICE1, MED12, MAD2L2, TBX3, B3GNT3, EHMT1, ARMCX4, H2AC12, ARHGEF10L, PWWP2B, UPF1, NNAT, FKBP4, POLD1, DLGAP2, MCTS2, FAHD1, CUX2, ARFRP1, LYPD1, PRR5-ARHGAP8, PNPLA7, PORCN, PABPC3, BSCL2, FAM171A2, RXRA, ZNF674, RENBP, PUM2, SNRNP70, FAM184B, PER1, GRIN1, DPYS, SMAD9, LOXL3, PXDC1, YPEL3, PHKA1, CBFA2T3, PDK3, TCEANC, MAP7D2, MBTPS2, MYT1L, GGN, FGF13, STK11, LENG8, SLC34A1, AVEN, ELL3, ABCA1, GNAT1, RGL3, RPL23A, TK1, CCSAP, CA5A, MAPK8IP2, TNFRSF6B, FOXD3, SLC16A2, BCLAF1, KRABD3, SCARF2, CTU1, PCDHA7, DPEP1, IDUA, RABL6, SOST, RBMXL2, ANTKMT, SLC7A3, USP35, KNDC1, LDLRAD4, RPL10, ACRBP, MAMLD1, CCM2L, RIMS4, C1QTNF12, ANKRD30BL, PRSS57, HS6ST1, ALG13, AGAP2, PMEPA1, KLHDC7A, TSPAN6, CACNA1C, CPEB3, DCAF12L2, EIF3M, SLC45A4, ZNF410, TANK, SHROOM2, CYGB, SLC15A3, HNRNPC, GON4L, PIWIL1, ZNF423, G6PD, RASGEF1C, YBEY, LRFN1, CFAP44, NPEPL1, OTUD5, MECP2, ABLIM2, USH1C, HES4, NFATC1, RIN3, GNAS, LENG9, RNF168, RP2, ZNF534, P2RY6, KRTCAP3, TMEM121, PLXNA3, TTC22, PANK2, PLEKHA4, SCART1, PDGFB, ENO2, NAPRT, MORC4, CBLN4, PCDHB3, ADARB2, NOTCH1, GSE1, BLCAP, APOB, ARHGAP35, MAGIX, GK5, GPC1, ZBTB33, MYORG, NXF1, ASPSCR1, SDF4, MROH6, PROB1, MCF2L, PODXL2, RIN2, SEC61G, TMEM240, KCNN1, PCDHA1, SBNO2, BAHCC1, KLHL34, ARC, ASPNAT, INTS6L, DMC1, ARX, CCDC177, SOWAHA, PGRMC1, HMGB3, NECTIN4, NR2F2, GDPD2, C2CD2L, DHH, ADAP1, IQSEC3, CHRM5, RTKN, ZNF688, FZD7, SLITRK4, PCNT, KDM4B, VHL, ZNF589, FAM20C, FMNL1, CNKSR1, H2BC12, SRC, NAV1, PIK3CD, LRRFIP1, ARRDC1, CDH20, NSD1, DUSP22, GPR75-ASB3, GALNT18, HOXA6, QPCT, ECHDC3, CAPN12, TAF1B, PRRT3, PGGHG, SSU72, MAP3K15, ABCB7, USP11, PIM3, ADGRG2, TFE3, CHD6, LTBP3, PABPC5, TACSTD2, FIGNL2, FHL3, CD248, SH3KBP1, NR4A3, PSD4, KBTBD11, EFNB1, TPTE, TAB3, SACK1H, ABCA2, USP20, FUT4, ADGRD1, DNLZ, GDI1, FOXR1, FLT4, NXT2, PLEC, LRRN4CL, PIGA, PTGR2, ELF4, GRIA3, E2F4, PLAGL1, GABRB3, SGCZ, CLDN9, TRIM14, ZNF41, WDR45, PRR5, DUSP9, AHRR, AP1B1, HCFC1, CCDC78, ASCL2, SLC12A5, TANGO2, DUSP2, SLC2A3, SLC6A3, RAB2A

Column: 12864_2018_4814_MOESM5_ESM.xlsx-Control-FREEC-Gene_refGene
Caption: contiguous genes, they may result in syndromic CHDs [31]. Using Control-FREEC [32], we detected 1**5**  Table S4. Analysis of CNVs two samples. (XLSX 46 kb)
Genes (10): NBEA, KIF24, PCGF5, TARP, RAMAC, TMEM41B, TESK2, CDC45, RAB27A, HEATR5B

Column: 12864_2018_4814_MOESM21_ESM.xlsx-Sheet1-Gene_symbol
Caption: We found that these genes were expressed in both embryo and heart (Additional file **21**)  Table S10. Expression profiling data of embryo and adult heart. (XLSX 9 kb)
Genes (7): GATA2, SUV39H1, MTA2, SOX3, NSD1, CITED1, MECP2
